Paper: PMC10307879
Gene lists read by software from the paper's tables and supplementary files (Rummagene). Names were converted to human gene symbols, whatever the organism studied; row order is not kept.

Column: 41598_2023_Article_36650.pdf-0-gene
Genes (10): JAGN1 GJB1 IER3IP1 ERGIC3 AIG1 EBP YIF1A UBE2I TIMMDC1 TMEM14B

Column: 41598_2023_36650_MOESM7_ESM.docx-0-Gene_name
Caption: Supplementary Table S6
Genes (37): SNRPD3 RUVBL2 HSPE1 PRPF31 LSM2 ERH NHP2 TUFM COPS5 IMPDH2 MRPS18B SNRPG CCT3 PSMD7 PSMD14 GNL3 RPLP0 RPL14 PSMA2 SLC25A3 NME1 COX5A PSMA7 TXNL4A PPIA SERBP1 TMEM14B EIF3D PHB1 NDUFAB1 HSPD1 SSBP1 PSMA4 PSMB2 SNRPD2 PSMB3 MRPL9

Column: 41598_2023_36650_MOESM6_ESM.docx-0-Gene_name
Caption: method and confirmed by the Pearson test in the TCGA-LIHC cohort (Fig. 5E–G, Tables **S5**)  Supplementary Table S5
Genes (12): POLR2E NME1 POLR2K COX17 MRPL40 MPC2 BCAP31 TMEM14B NELFE POLR2J IMPDH2 VPS28

Column: 41598_2023_36650_MOESM4_ESM.xlsx-Table_S3-g; 41598_2023_36650_MOESM3_ESM.xlsx-Table_S2-Unnamed_0
Caption: order by the number of level 1, level 2 and level 3 genes (Table **S3**)  Supplementary Table S3
Genes (1580): EPHX1 SMARCE1 ERI3 RBIS PA2G4 GCAT ATP1A1 HLA-F DLC1 MRPS28 APOH ERAL1 LY6E PSMD4 TCIM RPL21 SAT1 MAOA DUSP2 STOM UGT2B15 ARF6 APRT APOM RPL23A C19orf53 MLEC CLDN5 NDUFS2 ID3 VTN SCARB2 GPAA1 PCYT2 CYB5A ARRDC3 SLC38A4 LAGE3 POLDIP2 RPL15 B2M FABP5 P4HB ECHDC3 ST13 TSFM SERPINA7 MARCKSL1 CANX IL33 LGALS1 ADRM1 ALDH1L1 ECHDC1 PSMG3 LAPTM5 SUMO1 INO80C NCOA7 SAA2 ID1 TINAGL1 SERPINB6 RHOA TM7SF2 ETFA KRTCAP2 IL6ST LDLR CCL4L2 RDH11 AFM SRGN ATOX1 ARG1 EIF3I APOA5 CD47 CPM CFLAR EXOSC4 MTFR1 MRC1 ENG NDUFAF8 CFHR3 ATP5MC3 TIMMDC1 COPZ1 TRAPPC3 PSMB5 COPS6 FAH RIOX2 CYSTM1 QPRT HM13 UCHL3 MT1H GNMT GRN GTPBP4 LSM10 GLRX3 GOLGB1 UGDH TIMM50 SLC25A5 UQCRQ GPRC5C ADH5 TIMM17B PRODH2 C8orf33 N4BP2L2 ETS2 FAM167B CTTN BIRC3 CFP ISG15 MRPL20 SOCS3 SEC61B CTSA MRPS18B CLPTM1 KRT8 PSMD7 CCT6A COMT GHITM RPL27 SLC40A1 CD81 PLPP3 ORM1 LYZ TOMM22 IER3IP1 NDUFB3 PDLIM1 LSR BABAM1 ARPC3 PHACTR2 MRPS26 OS9 SLC39A1 GABARAPL2 CD14 COPB2 CXCL2 TMEM98 SEC11C MRPS12 TFF2 DCTPP1 NDUFS4 MIDN MSN HSD3B7 SNRPD1 PSMD8 DEFB1 ALDH3A2 LYPLA1 ITIH1 STMN1 SLC25A10 TSKU UQCRC1 UBE2V2 NSFL1C CCT3 PUF60 EIF4EBP1 PRELID1 RPL7 BCHE IMPDH2 GNB1 MT1X EEF1E1 SDS KLF2 CYP2D6 MRPS35 NMT1 NR1H4 PAICS NDUFAF6 MLF2 MYL12B RPS15A FGGY DHX36 GAGE1 CCL4 PSMA7 MGAT1 ISG20 HNRNPR RABGGTB PEPD ATP5F1A ANXA4 ETFB PTPRB TP53I3 RTN4 TPM1 STAB1 RPL4 NR4A2 RPS28 TTC36 GMNN ZFTRAF1 GOLT1A BUD23 NUDT1 MRTO4 PLPP1 IGFBP2 CXCL8 IFRD1 APOA2 TCEA3 SELENBP1 PRDX4 MYC ARL4D CIAO2B TMEM230 RPS14 GMFG COA4 UQCR10 ACOX2 NEDD8 COX7C TNRC6B HPCAL1 ROMO1 FCER1G TMEM147 REEP6 SORD PSMB1 NDUFB11 CTSL RNF11 CCT4 PGRMC1 SBDS JAGN1 DPY30 NPM3 PSMD12 HLTF SOD1 BLVRB APOL1 TXNRD1 RAB4A DTYMK JUNB H2AC6 COPRS CSRP2 NOP56 GLMP COX6A1 MT-ND5 UTP18 SSR1 TDO2 HP PTGES3 REL C2 TIMP1 ITPA ATP5PB RPL26L1 VAMP5 ADM MT-ND4L MID1IP1 RPL29 CLDN7 ADISSP RNF7 SNX5 UPB1 RARS1 RPL13 JUND TRIM16 PRPSAP1 FKBP11 IFITM2 EPAS1 C1QA RAMAC GABARAPL1 KLF4 AURKAIP1 SERPINA3 GSS GSN LAPTM4A SPTBN1 CISD3 SUB1 MAP1LC3A DUSP5 GIMAP4 DHCR24 ANP32A RACK1 CALD1 LEPROT SEC61G DDX5 MRPS33 GGCT TUBG1 HSP90AA1 STEAP1 CMBL LRPAP1 TIMCC RPS5 VPS29 ACAT2 SF3B2 SLC2A3 UQCC2 IFI16 F2R VPS28 MOB1A USE1 SRPRB BSG MRPL12 PSMA4 EIF6 SELENOW MTX1 IFRD2 PPP1CA GSTK1 AK4 GFUS METTL23 BTG2 TMEM38B ALDH3A1 ICAM2 TSTD1 IRF1 ERBB3 MTHFS APEH B4GALT1 CD63 CALM1 LTAP1 TATDN1 MRPL52 RHEB BHLHE40 DECR1 CLEC2B TKT PSMF1 CD69 S100A10 EIF3K EGR1 TMEM176A CHCHD10 MRPL47 MSRB1 MEAF6 IFT20 HIGD2A PSMC5 MRPL2 SPCS1 PGD RAD21 RNASE1 SPATS2L CETP CIB1 CYP2A7 MT-ND6 SLC33A2 MRPL14 CSRNP1 RPL18A SELENOM BNIP2 LEAP2 CDC123 DKC1 APOE PSMC4 TEX264 CCNL1 RAP1B DDX39A RSL1D1 FGA AKR1C4 KDELR1 TMEM165 GPATCH4 CYP2C8 NDUFB4 RFC4 NRDC FABP1 PNPLA2 FKBP8 CCT7 KHK NDUFA6 SNRPB AZGP1 HIF1A DBI DYNC1I2 ATP6V1C1 PPA1 ANXA5 SF3B5 HLA-DMA ETS1 FTL EIF4A1 FASTK NOC2L PRDX1 TMEM9 TXNIP CD36 DUSP23 RANBP1 FKBP3 MPST SNRPC BAG3 TUBA1B PRR13 SERBP1 PHPT1 HSP90AB1 DCPS SGK1 KPNA2 CCDC50 ACTL6A SMUG1 MTCH1 GRINA SERPINB1 NQO2 MYH9 NDUFB1 PDLIM5 ETFRF1 AP1S1 ATP5F1D RPS10 NDUFS8 HIPK2 VKORC1 CD4 MMAB CXCL3 NKG7 GSTA2 TMCC1 EMC4 CCDC85B MRPS34 COX6B1 RHOB CACYBP MAGEA1 F2 RNF5 HRG NT5C3B CDK4 EEF1D PSMB2 NIT2 ASAH1 S100A11 RPS20 UBB ACAT1 MAP1LC3B EIF3H SERPINA6 MT2A UGT2B4 MEF2C ANAPC5 U2SURP LY96 LAMTOR2 PSMC2 ESRRA CDK5RAP3 VCF1 NPDC1 CRIP2 RPLP1 ARPC1B CYBA COPS5 MRPL51 TRA2B LSM2 AGT APIP CHI3L1 RNF181 GTF3C6 BUD31 UBD RPL38 WWTR1 HLA-DRB1 CCT2 RAN MLX RAD23A ATP5IF1 ITGB1 MT-ATP8 PHB1 HEXA CHD1L HSD17B6 TALDO1 PMVK ALDOA DHRS7 EZR TCEAL9 YBX1 SIGMAR1 CLU CENPW SSR2 MRPL9 AKR1C2 TIMM17A OSGIN1 KNG1 SQSTM1 SAA1 MAT2A PPIB AHCY ENY2 MRPL27 GCHFR FGL1 SSBP1 RPSA ITGB3BP CFHR2 RPF2 POLR2F SPARC ANXA2 CDKN1A TCF4 PSMA2 MRPL24 BIRC2 IDI1 ACADVL DPYSL2 APOA1 SCGN H3-3A LBP CRLS1 TOP1MT BRD2 TMEM59 LAMP1 SDHC NDUFA10 ANXA11 GPN3 PRDX5 ARL2 COA3 POP5 PYCR1 PON1 GDI2 CITED2 MRPL58 RARRES2 TERF2IP JCHAIN AP1S2 MGST2 HEXB EBNA1BP2 GPX2 NDUFB2 FOSB SDC1 FXYD1 PLOD1 UBA52 CNIH4 GLYCTK SYAP1 CHCHD2 MT-ND4 TJP1 CD55 NDUFA1 GRHPR TMED5 RPS18 AKAP12 SLC25A39 TUFM SC5D COPE HMGA1 F10 RUVBL1 BRI3 ADI1 MRPL42 DNAJB1 CXCL16 PRKAR1A GSTP1 SLC25A3 AIG1 ACP5 LGALS3 MAGOH MRPL41 LYVE1 YWHAE GSTM3 GADD45G IDH3B POLR2E NR4A1 RPS15 YIPF3 SMIM26 ILF2 SERTAD1 FOS TNFRSF1A EGFL7 BPHL SERPINH1 ORM2 PCBP1 EIF4G2 PCLAF MAF ADD3 SF3B6 TMEM123 SF3B4 PDIA6 UPP1 SDHAF3 AFP PRPF31 EEF1A1 OXLD1 BAG2 HLA-C FOXP1 NABP2 YWHAH SPINK1 DCXR ARHGDIB CFH TCEA1 MECP2 EIF1B NME1 EIF3E EPSTI1 PIR IFITM3 GPX1 PTDSS1 APOF A2M POMP STK4 DNAJB6 SLC25A37 CALM2 GNAS ALKBH2 RAC1 GGH AK6 TMEM101 SNRPG MRPS15 CCL15 AHSG CD59 ARMC1 RPL14 LRRC59 GCLM PSMD1 AKR7A2 NOP16 STOML2 PSME2 PDHB TAF9 TGFBR2 MGST1 RNASEH2A SLIRP GPS1 ITIH3 CYC1 VAMP2 ATP5F1C HLA-A ANXA1 SLC38A3 PSMD2 DNTTIP2 ERGIC3 KLRB1 FCN2 GADD45B NDUFB8 GAGE2A LAMTOR5 ICAM1 APP NAA10 RHOU GUSB NR2F2 KRT10 RGS1 LACTB2 TMED9 MT1A TMT1B HMGCL IFI27 COX17 CLN3 TYROBP NBEAL1 GNG11 COX7A2 SNAI2 RPL23 ISOC2 GSTA1 TMSB4X KLF9 C17orf58 DDT NDUFAB1 PEX2 CCDC124 NFKBIA HMGB3 YBEY PHGDH GNAQ SLC2A2 LGALS4 RAB5A POLR2K CSNK2B FXYD5 MAGEC2 SFPQ HMGCS2 COX20 MRPL15 ATAD2 HLF TGFBI WSB1 SERPINF1 DDC DDOST MPC2 NTN4 CLK1 CCL16 LSM5 SH3BGRL PGLYRP2 JAK1 CALU ANGPTL8 APOC3 CHMP2A DPM3 NOPCHAP1 RPS23 STX10 ATRX H3-3B RPL30 IAH1 PHYH DERL1 VAMP8 COX11 SCARB1 TMBIM6 POLR2J PSMD3 EEF1G PSMB3 HPX SNRNP25 TXNL4A CBX1 NDUFB5 TIMP2 SLC67A1 HSD17B8 CYP17A1 PSMD14 TMEM161A ELF1 SERPINA11 ATP6V1F POLR2I EMC7 AKR1A1 XRCC6 LRRFIP2 ARID4B KXD1 NHP2 NAPRT UROD PPIC LRP10 HNF4A MCRIP2 SNRPF TK1 DDRGK1 DDAH2 RAB20 TRMT112 PPIA SAR1B LIFR HTATIP2 CLEC1B ARGLU1 PRXL2A TFPI2 DNAJC8 SLC35B1 GABARAP TSPAN7 AP3S1 PAFAH1B3 ARHGEF12 ARPC1A MDH2 ALDH1A1 LMAN2 HSPA9 COASY FTCD JUN SHARPIN LAP3 NINJ2 HLA-DPA1 RGS14 TMEM167A YPEL5 HES1 NIPSNAP1 IGFBP7 IGSF8 MSMO1 APOLD1 MRPS23 FUNDC2 TUBB VPS25 GGCX HSPG2 PEA15 MYG1 RUVBL2 JMJD1C C1QB PFDN2 NAA20 TF ADH1B CNN3 HLA-DRA TMBIM4 PGM1 FGG BRIX1 PIGT ASPH PDZD11 DDIT4 MRPL34 BST2 CYP4F11 COX14 AUP1 TRAPPC6A H2AZ1 COX7B2 ITIH2 NPM1 CLEC4M HACL1 TSC22D3 CDKN3 TTC39C CFI IER2 CRHBP SERPINA1 BHMT2 PDZK1IP1 SNRPE ANGPTL3 CCT5 ZNHIT3 MCL1 MAGEA3 SSR3 VIM PLSCR1 NONO NID1 MPLKIP PSMC3 PARP1 GAPDH HSPA5 ZC3HAV1 APEX1 CCT8 UQCRB GALE CNOT6L IFT25 RDX TXNDC17 ADH1C NDUFS6 CTSD F12 ERG28 UQCRH TFG MYADM ARHGAP29 TM4SF1 AATF UGT2B11 NSDHL FADS2 FOSL2 CUTA ASS1 ZNF451 DHCR7 PABPC4 C9 PDAP1 LCAT RBP1 TMED2 HERPUD1 SH3BGRL3 SCP2 RPL19 ALDH7A1 PSMG1 NAMPT ARL6IP1 SIVA1 PET100 ZNF706 CCPG1 UBE2I CBR1 CCL14 RPS27 SUCLG1 SPON2 CES1 DNAJB11 MRPL3 HSPA6 CCDC34 CMSS1 TOM1L1 BIRC5 RPL8 SUPT4H1 RPS27L ERH HSPD1 CD302 CTSF ATIC RBMS1 ATP5F1B MED8 SCD OIT3 GPX3 H4C3 ATP5PF SERINC1 NFKBIZ AK2 HLA-E LSM4 MRPL36 SIL1 COMMD4 XRCC5 ZSCAN31 RHOC MTTP CTNND1 RSF1 AKR1C1 MDK UQCC3 ATP5MG DLD GPC3 C3 PRELID3B MRPL45 HPD MEA1 HMGN1 PDZK1 NDUFB10 VBP1 SHC1 HAX1 ALB CTSB GALK1 GCC2 PGAM1 SDC2 CCL20 PTTG1 EMC3 IGFBP4 TIMM8A DDIT3 APOB CCL5 BAIAP2 RPL5 SNX17 RER1 BTG1 DDX1 MT1G ATP6V0B ECH1 AP2M1 PTMS BANF1 TUBA1C CLDN4 SLC25A33 AKR1C3 CEMIP2 HLA-DRB5 DDX21 APMAP NOP53 RSRP1 ACSM2B RNF149 PICALM TPM4 MALSU1 RRS1 PTGR1 FLT1 NRBP1 DIO1 TSPAN8 EIF1 PPP1R16A PGK1 UQCC5 ACTB IL17RB PEBP1 LMNA RPS25 CDC37 NDRG2 NOP10 IER3 CSTA MTDH TPD52 MT-ATP6 GNL3 DNASE1L3 SRP9 PFN1 RPL34 ADSL JPT1 PPP1R15A BID TMEM141 PDCD4 FASN CCNI PDK4 BNIP3 ECI2 RPN2 TMSB10 RPL31 DNPH1 RNF145 CPQ MTCH2 WDR45B RAC3 TMEM205 SYBU AIMP1 RIDA MCTS1 RAB5C NAT8 AKAP13 OCIAD2 MAGEA6 GPAM MRPL19 POLD2 CYCS ATRAID DDX3X RAMP3 KDM6B ASGR1 TNFAIP3 SEC62 KLF6 PRAP1 NCOR1 NUDC YIF1A G6PD MT1M SAA4 PARK7 MT-ND3 FEZ2 TMEM14C CCDC167 PCBD1 CCZ1 PDIA4 C6orf62 IDH1 SEC13 CLEC4G TXN TBC1D15 MANF DUSP1 PPP2CB TMEM248 ST6GAL1 AKR1B10 RPL17 SMS RAMP1 PARP14 CFHR1 SH3BP5 MRPL13 RAB10 SARAF ZFAND1 COMMD3 MT1E EIF3D NFIB TMEM97 MRPL37 TPI1 CEBPB SNF8 SLC25A47 POP7 NACA PIPOX GYPC ATF3 UGCG SPTSSA COA6 ECE2 FUOM RPN1 FMO5 AQP9 COX5A PIH1D1 MRPL55 SLC50A1 EIF2S2 CCL3 DUSP6 SNRPD2 FASTKD4 RASGEF1B CHMP3 MLXIPL RAB2A PDIA3 FN1 RTCB PCCB EBP HADHA YARS1 GJB1 PTMA MCM7 ANAPC11 MYL6 BOLA3 ADGRL4 LDHA SRSF7 NRP1 FUS OLA1 PRKAG1 SERPINC1 MRPS7 CNPY2 TACC1 APOC2 NAXE CARD16 SLC38A2 RAB13 BORCS7 EMC2 SMIM20 RAMP2 HLA-B LDHB WARS1 NEU1 MRPL28 YWHAQ ATF5 CIRBP LITAF LRG1 DHRS3 ACTR2 ORMDL2 IGF2 KRT18 MT-CO3 ASPSCR1 DNAJA1 NR3C1 ZCRB1 SCRN2 PCNA GAGE13 NDUFA2 TIMM13 IFI6 PPFIBP1 HSPE1 TPT1 SIK1 HMGN2 LGMN SPP1 CETN2 RAD51C ZFP36 ETNK2 DCAF4L2 CREM HYAL2 DDX49 ARSL MIEN1 APCS ID2 PDHA1 RPL36 PSMD11 HINT1 TMEM176B ARPC5 RTN3 CP PPCS PER1 KDELR3 AGMO IGFBP1 ENO1 NUCKS1 PNRC1 TIMP3 MAD2L2 MPC1 TAX1BP1 ITM2B CADM1 MT-ND2 SCCPDH ALDOC RPL26 CD24 FCGRT TMEM106C ARL6IP5 PRCP MAGED1 GSDMD PLAC8 BOP1 GTF3A UGP2 NDUFB9 NDUFC2 EIF5AL1 SERPIND1 TGM2 RPS29 PKM SWI5 PFDN6 NHERF1 IL1R1 SLC25A18 COL18A1 TXNDC12 STX12 C1R IL32 H1-2 NHERF2 LEPROTL1 TFPI SPAG7 ACAA1 HACD3 NNMT FDPS PXMP2 SLC35B2 UFD1 AFF4 COTL1 TMCO1 XPNPEP2 TRIB3 GATM ATP5PD CIDEB MRPS10 RBMX GLUL DAB2 ANPEP RMDN1 OSTC MS4A6A AAMP AIF1 KLHDC3 ZFAND5 MT1F POLR2H F5 RPS19BP1 HMGCS1 CCDC47 GC CISD2 FCN3 RBP4 PSMA5 GNAI2 ALG3 CDO1 QKI SERPING1 NECAP2 HLA-DPB1 MAT1A GSTA4 CHST13 LDB2 ZBTB16 CDC50A MRPS16 KMT2E MDH1 SHMT2 TUBB2A RPS16 SLC22A1 PON2 MRPL50 TXNL1 TECR CSTB TOMM40 ACSM1 PRKDC ALAS1 RPA3 ZMAT2 ANKRD11 TRAM1 INSR MRPS21 FDFT1 SEC14L1 UBE2D3 DCAF13 NUPR1 ARL5B PYCARD MRPL57 PRDX6 FCGR2B DDX17 NDUFB7 RBCK1 CYP27A1 MRPS18A MARCKS CKS1B TMEM14B FH YTHDC1 MYL12A NDUFAF2 SQLE DAP3 COX6C FTH1 POR GTF2I HSPH1 NUDT5 MRPL18 PDCD5 RPLP0 FBP1 TMEM14A AIFM1 TCP1 APOC1 TLE5 ZCCHC9 CAVIN2 PNKD SNAP23 BAAT ZFP36L2 HAMP FAM162A NARS1 F8 ATP5MF HSPA1B MKKS IFITM1 NDUFA12 CHPT1 RAB5IF NDUFA13 NEK6 VDAC1 HSD17B10 YBX3 METTL5 PFN2 AHNAK VMA12 DRAP1 RPS7 TAT MRPL40 NELFE DYNC1LI2 SDF2L1 BHMT CALR ERP29 CMC1 BCAP31 PPA2 ATP5MC1 AMBP HSD17B11 CDKN2A TRIM55 HSD11B1 FYN YIF1B GPX4 BKGD CRP CXCR4 CNIH1 ACP1 CIAO2A RPL6 SOX4 TMEM208 SNRPD3 PSMG4 NSMCE2 TRIR

Column: 41598_2023_36650_MOESM8_ESM.docx-0-Gene_name
Caption: method and confirmed by the Pearson test in the TCGA-LIHC cohort (Fig. 5E–G, Tables S5–**S7**)  Supplementary Table S7
Genes (16): NDUFAB1 NDUFB7 COX17 SLC25A3 NDUFB2 NDUFB5 TMEM14B COX6A1 COX7C ATP6V0B TOMM22 TIMM13 COX7A2 COX6C UQCRH MRPL15

Column: 41598_2023_36650_MOESM2_ESM.xlsx-Table_S1-Unnamed_1
Caption: B cell-MS4A1, T cell-GNLY, CD3E and CD8A, NK cell-KLRD1, monocyte-CD14 and FCGR3A, macrophage-CD68 (Table **S1**)  Supplementary Table S1
Genes (9): GNLY EPCAM ALB CD34 CD14 CD8A MS4A1 CD68 KLRD1

Column: 41598_2023_36650_MOESM5_ESM.xlsx-Table_S4-nodeinformation
Caption: which was closely related to the survival of tumor patients. Here, TMEM14B-related genes (Table **S4**)  Supplementary Table S4
Genes (458): BIRC5 TMEM167A RPL31 CCDC34 CYCS PCYT2 PRDX5 COX6A1 SNRPG RAC3 PRPF31 TCEA1 SLC39A1 ACTB RFC4 TFG ECHDC1 GLYCTK BNIP3 FN1 TMEM97 SUB1 BCAP31 PSMC3 LAMTOR5 AURKAIP1 AK6 PRAP1 ATOX1 VCF1 VMA12 GLRX3 FH AMBP AQP9 SLIRP IL32 SLC38A2 CHCHD2 GNB1 ITGB3BP XRCC5 GABARAP BABAM1 UBE2D3 TMEM230 PRKAG1 GJB1 GGH SYAP1 BST2 COX20 TIMCC PHB1 ALDH3A1 AIG1 ECI2 RUVBL2 BRI3 LMNA IMPDH2 CBX1 TSFM NELFE GHITM SNRPB NDUFB10 KDELR1 USE1 LY6E LAMP1 APOA2 TMBIM6 VKORC1 SUMO1 IFT20 STOM RGS14 PSMB1 JAGN1 QPRT APMAP RABGGTB MEAF6 PSMF1 P4HB LITAF ZMAT2 TK1 CD63 VPS25 SF3B4 RPL14 NDUFAF6 CHMP2A CHST13 EMC7 TPD52 ORMDL2 POLR2E POLR2K DRAP1 STOML2 TMEM141 CCDC50 SNRPF TUBB SEC13 PDIA6 PUF60 ERAL1 SLC25A3 PFDN6 MTCH2 YIF1A LAPTM4A CCDC167 RPSA SMARCE1 ASPSCR1 NDUFAB1 SPCS1 CIB1 NDUFB11 ARL6IP5 UBE2I COX14 REEP6 SSBP1 PTMA ANAPC11 PSMD14 TMEM176A COPS5 SNRPD3 MRPS18B MRPL27 GSTM3 PIH1D1 MRPS23 HMGA1 KRT18 RAC1 COA6 MYL12B CALM1 COX7C RPL23 METTL5 PMVK TMSB10 COPE MRPL18 KRTCAP2 LRRC59 CALR TRAM1 PSMA4 TMBIM4 RAB2A EXOSC4 SCRN2 MYG1 NDUFB2 ERGIC3 TUFM NEU1 TUBA1B IER3IP1 SQSTM1 RPS25 RPS19BP1 PEBP1 SNX5 RNF5 PSMD7 ZFTRAF1 UQCRH PTDSS1 SLC35B2 PCBD1 TRAPPC3 LRPAP1 MGST1 MCM7 RPS27 YIF1B TXN NHP2 RNF181 ARL4D TMEM205 CES1 PSMB5 PAICS SERBP1 TMEM14A NEK6 GAGE1 HSPE1 SAR1B SLC50A1 DUSP23 SPTSSA ALDH7A1 NDUFAF2 NDUFA12 PSMD2 TIMM8A UBA52 TMEM106C KXD1 RPN1 CUTA SCP2 COX5A FASTKD4 COPS6 LSM5 MPLKIP NUDT5 TMEM101 COX17 FTL HSD17B11 MYL6 STX10 COX6C SLC33A2 TMEM14C GABARAPL2 NME1 AAMP LSM2 ALKBH2 PSMB3 IFITM3 BID RPF2 SSR3 DDX39A CYSTM1 CKS1B ERH PRR13 MIEN1 AIMP1 TAX1BP1 PAFAH1B3 PSMA2 GRN EIF3H OSTC APEH MGST2 RPS15A ATRAID GOLT1A TIMMDC1 PNKD MTFR1 BAAT MED8 AP2M1 RHEB GCLM CSNK2B PPP1R16A HEXB MRPL12 TMEM9 CCT3 MRPL41 TMEM38B FKBP8 GNL3 ASGR1 CNIH4 CALM2 POP7 NSMCE2 SLC25A10 AP1S1 NDUFB1 GSDMD IFRD2 RER1 RHOA RAB4A NAPRT CDK4 CNIH1 BOLA3 APOC1 DDX49 PDCD5 LSM4 COX7A2 SPP1 SNRNP25 RAMP1 TXNL4A ALDH1L1 TMEM208 VAMP5 SLC67A1 FAH RPL27 PLPP1 CISD2 MRPL15 ACTL6A MAD2L2 UQCC2 ARPC3 DCTPP1 SNF8 PRPSAP1 EIF6 EBP EEF1G BANF1 SNRPC GFUS YWHAQ SRSF7 DPM3 NQO2 GLUL TEX264 TIMM13 DERL1 PPIA BUD31 GRINA MRPL9 NDUFB5 IFT25 TMEM176B PSMD3 LACTB2 ECE2 MAGOH RHOC GSTK1 SNX17 MPC2 NHERF1 APIP PSMA7 ATP6V0B TMEM147 TMEM98 PRKAR1A RAD21 PSMD11 TRMT112 SDC2 MALSU1 EEF1E1 CHPT1 PSMC5 GSTA4 TECR NONO RTN4 MRPL28 LAGE3 CDK5RAP3 LAP3 SERPINF1 PFDN2 CTSA RBCK1 SMUG1 MRPL40 NDUFB7 UBB EIF3D RPLP0 RPL15 MRPL45 RBMX MLX ROMO1 C8orf33 TXNDC12 OSGIN1 MRPL57 ASPH TOMM22 NOP10 ILF2 ALAS1 EBNA1BP2 YIPF3 RAD23A FASTK VPS28 GPATCH4 EMC2 PSME2 HNRNPR EEF1D AHCY ACAT2 SIVA1 HTATIP2 ARMC1 POLDIP2 SQLE GPRC5C ECH1 DLD SLC25A18 EIF3E PPIC GPX3 MRPL36 ERP29 FTH1 TXNDC17 POP5 POLR2J MSRB1 LEPROT CD47 SLC35B1 CCNI TPT1 RRS1 SEC61G RTN3 HSPD1 LYPLA1 HM13 PCBP1 DDAH2 EIF1B FDPS MEA1 SEC11C DPY30 ALG3 TIMM17B RAD51C TMED9 SNRPE PSMB2 NAA10 SHARPIN CDC37 SNRPD2 RPS28 LGALS4 TRA2B PPIB SIL1
